Source: Rummagene, which extracts columns of genes from supplementary tables. Genes are given as human symbols even where the study used another organism, and not in the table's order.

Genes (467): A4GALT ACE ACKR3 ACOX2 ADAM19 ADAMTS12 ADAMTS7 ADGRA2 ADGRF5 ADGRL2 ADM ADM2 AJAP1 AKR1E2 ALDH1A2 ALDH1L2 ANGPT2 ANGPTL2 ANKRD34A ANO1 ANPEP APBA2 APCDD1L APLN APLP1 ARHGEF19 ARMH4 ASS1 ATAD3B AXL B3GALNT1 BCAT1 BDKRB1 BEND6 BMAL2 C14orf132 C3orf80 CA12 CA9 CABP7 CACNA1H CACNA2D1 CALHM2 CAMK1G CATSPERZ CCDC3 CCDC74A CCDC74B CCL13 CCL2 CCL3 CCL7 CCL8 CCN4 CDC20 CDH11 CDH13 CDKN1C CDR2L CENPV CEP112 CERCAM CFAP61 CFAP90 CH25H CHN1 CHRD CILP2 CLMP CNN1 COL10A1 COL12A1 COL13A1 COL3A1 COL5A2 COL6A1 COL6A2 COL6A3 COL7A1 COL8A1 COLEC12 CPE CPED1 CPT1C CPVL CPXM1 CRABP2 CRACR2B CRISPLD2 CRLF1 CRMP1 CST2 CTHRC1 CTNNA2 CTXN1 CXCL5 CYBRD1 CYS1 CYTL1 DACT1 DACT3 DCHS1 DCN DCSTAMP DDIT3 DENND2A DKK2 DKK3 DLG4 DLX1 DNM1 DPP4 DPYSL3 DZIP1 EBF4 ECE1 EDIL3 EDNRA EFNB2 EGFL6 EGFR ELN EMILIN1 ENC1 ENPEP ENPP2 EPHA3 ERVMER34-1 ESAM ESM1 EVA1B EXO1 EXOC3L2 F2RL2 F2RL3 F3 FABP3 FABP5 FAM131C FAM13C FAP FBLL1 FBLN1 FBLN2 FBLN5 FBLN7 FBN2 FBXL13 FHL1 FHL5 FILIP1 FLT1 FMOD FOXC2 FOXF1 FOXL1 FPR2 FSCN1 G0S2 GABRA2 GABRQ GAL GEM GFPT2 GIPC3 GJA5 GLIS2 GLIS3 GLT8D2 GNB3 GNG8 GPC3 GPR150 GPR156 GPR162 GPR4 GPR84 GPSM1 GTSE1 GUCY1B1 H1-0 H2AC4 H2BC3 H3C2 H4C2 H4C5 HAPLN1 HAS1 HBM HECW2 HEPH HES7 HEY1 HEYL HIC1 HK3 HOXA10 HOXA11 HOXA13 HOXB2 HOXB9 HPCA HPCAL1 HPDL HRH1 HS3ST2 HS3ST3A1 HTR1B HTRA1 HTRA3 ICAM2 ICAM5 ID1 ID3 IGDCC4 IGFBP6 IL10 IL17D INHBA INMT IQGAP3 IRAG1 IRX1 ITGA11 ITGA5 ITGA8 ITGBL1 ITIH5 ITPKA ITPRIPL1 JAM2 KCNE4 KCNG1 KCNMA1 KCTD17 KIAA0040 KLHL23 KLHL35 KLK4 KRT19 LAMC3 LARP6 LAYN LDB2 LDHC LEP LIMD1 LINGO1 LKAAEAR1 LOX LOXL2 LPAR1 LPAR3 LRRC17 LRRTM2 LTBP1 LUM LY6H LY6K MAGEL2 MALL MAP6D1 MCEMP1 ME3 MECOM METRNL METTL24 MEX3A MEX3B MEX3D MFAP2 MIXL1 MME MMP1 MMP13 MMP2 MMP23B MMP28 MMP3 MMP9 MMRN1 MN1 MRC2 MRGPRF MSI1 MSX1 MXRA8 MYL9 NFATC4 NFIL3 NGF NID1 NID2 NINL NMU NOVA1 NOX4 NPNT NPTX2 NRIP3 NRN1 NRP1 NRXN2 NT5DC2 NTM NUMBL NXN NXPH3 OAF OLFML2A OLFML2B OPN4 OSBP2 OSR1 OXCT2 P3H3 P4HA2 P4HA3 PALM2AKAP2 PAM PCDH18 PCOLCE PCSK6 PDGFD PDGFRA PDGFRL PDLIM1 PERM1 PFKFB4 PIEZO2 PIMREG PIWIL4 PKDCC PLA2R1 PLAUR PLCB4 PLCE1 PLIN2 PLXDC1 PMEPA1 PNPLA3 PODNL1 PODXL PPFIA2 PPP1R14A PROCR PRR16 PRR5L PRRX1 PTGDS PTH1R PTHLH PTN PTPRE PXDN RAB31 RAB42 RADIL RASL11B RASL12 RCN3 RCOR2 RCVRN REM1 RFLNA RGS11 RGS17 RGS4 RIMS2 RNF152 RNF182 ROR2 RORB RSPH9 RSPO4 RTEL1 RTL5 RUNX2 SAMD11 SCGB3A1 SCUBE3 SDK1 SEMA3A SEMA3F SEMA6B SERP2 SERPINE1 SERPINH1 SERTAD4 SFRP2 SGIP1 SH2B3 SH3RF3 SHISAL1 SHROOM1 SLC16A3 SLC1A3 SLC22A4 SLC29A4 SLC35G2 SLC38A5 SLC45A1 SLC6A9 SNAI1 SNTA1 SOD3 SPAG4 SPATA18 SRPX2 SSPN ST6GALNAC4 STARD13 STC1 STC2 SYNGR3 SYTL5 TAC4 TAFA5 TBX5 TBXA2R TCF4 TDRD10 TGFBR3L THBS1 THBS2 TIE1 TIMP3 TLDC2 TMEM100 TMEM158 TMEM163 TMEM191B TMEM200C TMEM204 TMSB15A TNFAIP6 TNFRSF25 TNFRSF6B TNS1 TPPP3 TRABD2A TRIL TRIM59 TRIM71 TRPC1 TRPC6 TRPM3 TRPV4 TSHZ3 TSPAN11 TUB TUBA8 TWIST2 UBE2C UCHL1 VCAN VEGFA VEGFC VSTM4 WDR86 WIPF1 WNK3 WNT11 WNT2 WNT5A WNT7B ZNF695
Column: CAM4-15-e72318-s002.xlsx-Supplementary_Table_3-Unnamed_24

Genes (84): ACVR1B APC2 ARHGAP35 ARID1A AURKA BCAP29 BCORL1 BGLAP BRAF CCND3 CCNE1 CD163L1 CDKN2C CHD8 CIC CPNE1 CSRNP1 CYCS DAXX DOT1L EGLN2 FANCA FANCC FANCE FGF18 FZD5 GATA2 GOT1 GSTP1 H3C3 HSPE1 HTR2C IGF2 IL6 INPPL1 IPO13 IQSEC1 ITGA2B JAKMIP2 LAMC3 LIFR MAP1S MAP2K1 MAPK3 MED12 MEOX2 MLXIPL MYOD1 NFKBIA NKX3-1 NLRP5 NOTCH2 NPAP1 NRAS NTRK1 OGDH PBRM1 PGF PIAS4 PIK3R2 PLCG1 POLQ PPARD PPM1D RAB40A RALBP1 RARB RCOR2 RPTOR RXRA SAMD4B SMAD3 SRC STX2 SUFU SUPT6H TFEB THNSL2 TPM3 VCX3A VEGFD WNT6 XIRP2 ZBTB16
Column: CAM4-15-e72318-s002.xlsx-Supplementary_Table_3-Unnamed_26

Genes (105): ACADVL AKT3 AMER1 ANAPC5 ARID2 ASXL1 ATG16L1 ATG4B ATP1A1 AXIN1 AXL B2M BID CASP9 CCT8 CDC42 CRLF2 CTBP1 CTBP2 CTLA4 CTNNA2 DCC DUSP4 DVL2 EGFR ERBB3 ESR1 FANCF FAT1 FBXW7 FGF1 FGF12 FGF13 FGF2 FGF5 FOXA2 FZD10 FZD3 FZD6 GID4 GLI1 GNPTAB GPR101 H3-5 HOXD8 IGF1R ING1 IRF4 ISX JAK1 KEAP1 KMT2A LAMA4 LAMC1 LEF1 LRRK2 MAP2K4 MED23 MEIS2 MGA MLH1 MYC MYOCD NCOA4 NFE2L3 NSMAF OR4A16 PCBP1 PIAS3 PIK3CB PLEKHG3 POFUT1 PRKAR1A PSMA1 PTCH1 PTEN PTK2 PTPRK RAC1 RAD51 RARA RBX1 RHOA RPS11 RUNX1T1 RXRG SAMD4A SLC26A3 SMC3 STK36 STK4 TAF1 TIMM44 TNFRSF13B TP53BP1 TRAF3 TRAF4 TRAF6 VHL WNT8B XBP1 XIAP YAP1 ZFAND6 ZNF217
Column: CAM4-15-e72318-s002.xlsx-Supplementary_Table_3-Unnamed_27

Genes (37): ADAM8 ALDOA ANGPTL4 CD300E CD55 CD82 CDA CXCL8 CYTIP DDIT4 DUSP6 EIF1 EMP3 ENO2 FLNA FXYD5 GAPDH GPI LGALS1 LSP1 MCEMP1 MTHFS MYADM MYO1G PGAM1 S100A10 S100A12 S100A4 S100A6 S100A8 S100A9 SLC11A1 STK10 STK17B TREM1 VCAN VIM
Column: CAM4-15-e72318-s002.xlsx-Supplementary_Table_3-Unnamed_28

Genes (63): AKR1A1 ALDH1A1 APOC1 APOE APOL3 AXL B2M C1QA C1QB C1QC C1orf54 C2 CALHM6 CD38 CD4 CD74 CIITA CLIC2 CMKLR1 CTSC CXCL9 EBI3 ENPP2 EPB41L2 FGD2 GBP4 GIMAP5 GM2A HAPLN3 HLA-DMA HLA-DMB HLA-DOA HLA-DPA1 HLA-DPB1 HLA-DQA1 HLA-DQB1 HLA-DQB2 HLA-DRA HLA-DRB1 HLA-DRB5 LGALS3BP LILRB4 MS4A6A NAGK NR1H3 P2RY12 P2RY6 PDCD1LG2 PLA2G2D PLAAT4 PLEKHO1 PPA1 PRDX1 PSME2 SDC3 SERPING1 SLAMF7 SLAMF8 TIFAB TMSB4X TRAFD1 UBD VOPP1
Column: CAM4-15-e72318-s002.xlsx-Supplementary_Table_3-Unnamed_29

Genes (43): ADORA3 ASPH C3AR1 CD200R1 CD28 CD99 COMT CREM CRTAP DDOST EGFL7 EIF1AY FCGR2A FCGRT GATM GNG2 GSTT1 GYPC H1-4 HPGDS IFI44 LRP1 MEF2C MS4A4A MS4A7 MTSS1 NAIP NQO2 OLFML3 PMP22 PRDX2 RNASE1 RPS4Y1 SELENOP SLC18B1 SLC40A1 SPP1 STAB1 TGFBI TMEM106C TMEM9 TPD52L2 ULK3
Column: CAM4-15-e72318-s002.xlsx-Supplementary_Table_3-Unnamed_30

Genes (131): AASDHPPT AHCY APP ATP5F1D BTF3 BZW2 C1QBP CCT3 CCT6A DAP3 DARS1 DDX21 EEF1B2 EEF1G EEF2 EIF2S3 EIF3G EIF3I EIF3M EIF4A1 FARSA FBL FKBP4 GPATCH4 GPI HNRNPA1 HNRNPC ILF2 IMPDH2 ISYNA1 LSM7 MDH2 MRPL4 NAPRT NIFK NME1 NOLC1 NPM1 PABPC1 PAICS PFN1 PLEKHJ1 PLTP POLD2 POLR1D POLR2E QTRT1 RACK1 RPL10 RPL10A RPL11 RPL12 RPL13 RPL13A RPL14 RPL15 RPL17 RPL18 RPL18A RPL21 RPL23 RPL26 RPL27 RPL27A RPL28 RPL29 RPL31 RPL32 RPL35 RPL36 RPL36A RPL37 RPL37A RPL39 RPL4 RPL41 RPL5 RPL6 RPL7 RPL7A RPL8 RPL9 RPLP0 RPLP2 RPS10 RPS11 RPS13 RPS14 RPS15 RPS15A RPS16 RPS17 RPS18 RPS19 RPS21 RPS23 RPS24 RPS25 RPS27 RPS27A RPS28 RPS3 RPS3A RPS4X RPS5 RPS6 RPS7 RPS8 RPS9 RPSA RRS1 RSL1D1 RUVBL2 SAE1 SERBP1 SERPINF1 SHMT2 SLC19A1 SLC25A6 SMARCA4 SMIM15 SRM SSR2 TIMM13 TIMM44 TOP1MT TPI1 TRIM28 UBA52 UQCRFS1 WDR12
Column: CAM4-15-e72318-s002.xlsx-Supplementary_Table_3-Unnamed_31

Genes (115): A2M AEBP1 AGA AHNAK APOC2 APOD APOE APOL1 ARSA ATP1A1 ATP1B1 ATP6V0B ATP6V0C B2M C4A CASTOR1 CAV2 CCND3 CD151 CD47 CD58 CD59 CD63 CDH1 CDH19 CSPG4 CTSA CTSB CTSD CTSL DAG1 DDR1 DDX5 EEA1 EMP1 EVA1A EZR FBXO32 FGFR1 FOS GAA GJB1 GPR155 GRN GSN HFE HLA-A HLA-B HLA-C HLA-E HLA-F HLA-G HSPA1A ID2 IFI27 IFI27L2 IGFBP7 IGSF8 IRF4 ITGA3 ITGA7 LAMP2 LGALS3 LGMN LRPAP1 LYRM9 MATN2 MFGE8 MIA MPZ MT2A MYH9 MYO1D NAV2 NFE2L1 NPC1 NPC2 NSG1 PDE4DIP PERP PROS1 PSAP RDH5 S100A1 S100A6 SDC3 SEC11C SERINC1 SERPINA1 SERPINA3 SERPINE2 SGK1 SLC26A2 SLC5A3 SNX9 SPON2 SPP1 STRIP2 SVIP THBD TIMP2 TM4SF1 TMBIM6 TMEM255A TNFSF4 TPP1 TRIML2 TSC22D3 TSPYL2 TXNIP TYR UBC VAT1 XAGE1B ZNF331
Column: CAM4-15-e72318-s002.xlsx-Supplementary_Table_3-Unnamed_32

Genes (60): ATIC BTF3 BUD23 CHCHD2 EEF1G EIF3G EIF3M EIF4A1 ENO1 EXOSC4 FARSA GAPDH HNRNPA1 LSM7 MAGEA4 MAGEC1 MDH2 MLLT11 MRPS24 NACA NDUFB9 NIFK NME1 NREP RPL18A RPL19 RPL26 RPL27A RPL31 RPL32 RPL35A RPL36 RPL37 RPL37A RPL39 RPL6 RPL7 RPLP2 RPS11 RPS13 RPS14 RPS15 RPS16 RPS17 RPS18 RPS20 RPS21 RPS23 RPS25 RPS27A RPS28 RPS4X RPS5 RPS6 SMARCA4 SNRPD2 STOML2 TIMM13 TPI1 UBA52
Column: CAM4-15-e72318-s002.xlsx-Supplementary_Table_3-Unnamed_33

Genes (38): ADGRG1 APOD APOE ATP1A1 B2M CAPN3 CD63 CDH1 CTSD DAAM2 GPNMB HFE HLA-A HLA-B HLA-C HLA-F HPS5 HSP90AA1 IFI27 IRF4 LGALS3 LGALS3BP MCAM NSG1 PLXNC1 PSAP QPCT RAB5B S100A1 S100B SAT1 SEC11C SLC7A8 ST3GAL6 TMED10 TMEM255A TYR VAT1
Column: CAM4-15-e72318-s002.xlsx-Supplementary_Table_3-Unnamed_34

Genes (71): BTF3 BUD23 CHCHD2 CYC1 EEF1B2 EEF1G EIF3G EIF3M EIF4A1 ENO1 FARSA GAPDH HNRNPA1 HSPE1 LDHB LSM4 LSM7 MAGEA4 MAGEC1 MDH2 MLLT11 MRPS24 NACA NDUFB9 NHP2 NIFK NME1 NREP PPIA RPL18A RPL19 RPL26 RPL27A RPL31 RPL32 RPL36 RPL37 RPL37A RPL39 RPL6 RPL7 RPLP0 RPLP2 RPS10 RPS11 RPS13 RPS14 RPS15 RPS16 RPS17 RPS18 RPS20 RPS21 RPS23 RPS25 RPS27A RPS28 RPS5 RPS6 RPS7 RPSA RUVBL2 SMARCA4 SNRPD2 SNRPE STOML2 TIMM13 TPI1 UBA52 UHRF1 UQCRH
Column: CAM4-15-e72318-s002.xlsx-Supplementary_Table_3-Unnamed_35

Genes (49): ADGRG1 APOD APOE ATP1A1 ATP6V0C B2M CAPN3 CD59 CD63 CDH1 CTSD DAAM2 GPNMB HFE HLA-A HLA-B HLA-C HLA-E HLA-F HLA-G HPS5 HSP90AA1 IFI27 IFI6 IGSF8 IRF4 LAMP2 LGALS3 LGALS3BP LONP2 MCAM MLPH NSG1 PLXNC1 PSAP QPCT RAB5B S100A1 S100B SAT1 SEC11C SHC4 SLC7A8 SORT1 ST3GAL6 STX7 TMED10 TMEM255A TYR
Column: CAM4-15-e72318-s002.xlsx-Supplementary_Table_3-Unnamed_36

Genes (147): AHCY APP BZW2 C1QBP CCT3 CCT6A CDCA7 CNOT9 CYC1 DAP3 EEF1A1 EEF1B2 EEF1D EEF1G EEF2 EIF2S3 EIF3E EIF3G EIF3K EIF3L EIF4A1 FBL FKBP4 GCSH GNL3 GPATCH4 GPI HMGB1 HNRNPA1 HNRNPC HNRNPH1 HNRNPM HSPD1 IDH2 IFRD2 ILF2 IMPDH2 LSM7 LYPLA1 MDH2 MRPL15 MRPL4 NDUFA11 NDUFS7 NME1 NOP16 NPM1 NUCLEOLIN PABPC1 PAICS PFN1 PLEKHJ1 POLD2 POLR1D POLR2E RACK1 RPL10 RPL10A RPL11 RPL12 RPL13 RPL13A RPL14 RPL15 RPL17 RPL18 RPL18A RPL21 RPL22 RPL26 RPL27A RPL28 RPL29 RPL3 RPL30 RPL31 RPL32 RPL35 RPL36 RPL36A RPL37 RPL37A RPL39 RPL4 RPL41 RPL5 RPL6 RPL7 RPL7A RPL8 RPL9 RPLP0 RPLP1 RPLP2 RPS10 RPS11 RPS13 RPS14 RPS15 RPS15A RPS16 RPS17 RPS18 RPS19 RPS20 RPS21 RPS23 RPS24 RPS25 RPS27 RPS27A RPS28 RPS3 RPS3A RPS4X RPS5 RPS6 RPS7 RPS8 RPS9 RPSA RRS1 RSL1D1 SAE1 SERBP1 SERPINF1 SET SHMT2 SLC25A13 SLC25A5 SLC25A6 SMARCA4 SMIM15 SNRPE SORD SOX4 SRM TIMM13 TIMM44 TIMM50 TOMM20 TOP1MT TUFM UBA52 UCK2 UQCR11 UQCRFS1
Column: CAM4-15-e72318-s002.xlsx-Supplementary_Table_3-Unnamed_37

Genes (108): A2M ADGRG1 AGA AHNAK ANXA1 APOC2 APOD APOE ARSA ATP1A1 ATP1B1 ATP6V0C B2M C4A CAPN3 CARD16 CASTOR1 CD151 CD47 CD58 CD59 CD63 CDH1 CDH19 CREB3L2 CSPG4 CST3 CTSB CTSD CTSL DAG1 DDR1 EEA1 EMP1 EVA1A FBXO32 FGFR1 GAA GJB1 GRN GSN HFE HLA-A HLA-B HLA-C HLA-F HLA-G IFI27 IFI27L2 IGFBP7 IRF4 ITGA3 ITGA7 ITGB3 KCNN4 LAMP2 LGALS3 LRPAP1 LYRM9 MATN2 MFGE8 MIA MPZ MT2A MYO1D NFKBIA NPC1 NPC2 NSG1 PDE4DIP PERP PROS1 PSAP RDH5 S100A1 S100A13 S100A6 SAT1 SDC3 SERINC1 SERPINA1 SERPINA3 SERPINE2 SGCE SGK1 SLC26A2 SLC5A3 SPON2 SPP1 STRIP2 SYNE2 THBD TIMP1 TIMP2 TM4SF1 TMBIM6 TMEM255A TNFRSF12A TNFSF4 TPP1 TRIML2 TSC22D3 TSPYL2 TXNIP TYR UBC WBP2 WSB1
Column: CAM4-15-e72318-s002.xlsx-Supplementary_Table_3-Unnamed_38

Genes (193): AHCY APP ATP5F1D ATP5MC3 BOP1 BTF3 BZW2 C1QBP CACYBP CCT3 CCT4 CCT6A CCT7 CDCA7 CDK4 CHCHD2 CIBAR1 CNOT9 CTPS1 DARS1 DCTPP1 DDX21 EEF1B2 EEF1D EEF1G EEF2 EIF2S3 EIF3E EIF3F EIF3G EIF3K EIF3M EIF4A1 ENO1 EXOSC5 FARSA FBL FKBP4 GGH GNL3 GPATCH4 GPI HMGB1 HNRNPA1 HNRNPC HNRNPH1 HNRNPM HSPD1 IDH2 IFRD2 ILF2 ILF3 IMPDH2 ISYNA1 LDHB LSM4 LSM7 LYPLA1 MAGEC1 MCM7 MDH2 MRPL15 MRPL37 MRPL4 MRPS12 NACA NDUFA11 NIFK NME1 NME2 NOLC1 NOP16 NPM1 NREP NUCLEOLIN PABPC1 PAICS PFN1 PLEKHJ1 POLD2 POLR1D POLR2E PPA1 PPIA PRMT1 PTMA PUF60 RACK1 RPL10 RPL10A RPL11 RPL12 RPL13 RPL13A RPL14 RPL15 RPL17 RPL18 RPL18A RPL19 RPL21 RPL22 RPL26 RPL27 RPL27A RPL28 RPL29 RPL3 RPL30 RPL31 RPL32 RPL35 RPL36 RPL36A RPL37 RPL37A RPL39 RPL4 RPL41 RPL5 RPL6 RPL7 RPL7A RPL8 RPL9 RPLP0 RPLP1 RPLP2 RPS10 RPS11 RPS13 RPS14 RPS15 RPS15A RPS16 RPS17 RPS18 RPS19 RPS2 RPS20 RPS21 RPS23 RPS24 RPS25 RPS27 RPS27A RPS28 RPS3 RPS3A RPS4X RPS5 RPS6 RPS7 RPS8 RPS9 RPSA RRS1 RSL1D1 RUVBL2 SAE1 SERBP1 SERPINF1 SET SHMT2 SLC19A1 SLC25A13 SLC25A6 SMARCA4 SMIM15 SNRPB SNRPC SNRPD1 SNRPD2 SNRPE SOX4 SRM SSB SSR2 TIMM13 TIMM44 TIMM50 TOP1MT TPI1 TRAP1 TRIM28 TUBB TYMS UBA52 UCK2 UHRF1 UQCRFS1 UQCRH VDAC2
Column: CAM4-15-e72318-s002.xlsx-Supplementary_Table_3-Unnamed_39

Genes (139): A2M ACSL3 ADGRG1 AEBP1 AGA AHNAK APOC2 APOD APOE APOL1 ARSA ATP1A1 ATP1B1 ATP6V0C B2M C4A CARD16 CASTOR1 CAV2 CD151 CD44 CD47 CD58 CD59 CD63 CDH1 CDH19 CSPG4 CST3 CTSA CTSB CTSD CTSL CTSO CYP27A1 CYP4V2 DAG1 DDR1 EEA1 EMP1 EVA1A FBXO32 FGFR1 FLNA FOS GAA GJB1 GPNMB GPR155 GRN GSN HFE HLA-A HLA-B HLA-C HLA-E HLA-F HLA-G HSPA1A IFI27 IFI27L2 IFI6 IGFBP7 IGSF8 IRF4 ITGA3 ITGA7 KCNN4 LAMB2 LAMP2 LGALS3 LGALS3BP LGMN LRPAP1 LY6E LYRM9 MATN2 MCAM MFGE8 MIA MMP14 MPZ MT2A MYO1D NAV2 NFE2L1 NPC1 NPC2 NSG1 PDE4DIP PERP PROS1 PSAP QPCT RDH5 S100A1 S100A13 S100A6 S100B SAT1 SCARB2 SDC3 SEC11C SERINC1 SERPINA1 SERPINA3 SERPINE2 SGK1 SHC4 SLC26A2 SLC5A3 SLC7A8 SNX9 SORT1 SPON2 SPP1 STRIP2 STX7 SYNE2 TAPBP THBD TIMP1 TIMP2 TIMP3 TM4SF1 TMBIM6 TMED10 TMEM255A TNFSF4 TPP1 TRIML2 TSC22D3 TSPYL2 TXNIP TYR UBC VAT1 WBP2 XAGE1B
Column: CAM4-15-e72318-s002.xlsx-Supplementary_Table_3-Unnamed_40

Genes (208): AHCY ALDH18A1 APP ASAP1 ATP5F1D ATP5MC2 BCAN BOP1 BTF3 BZW2 C1QBP CACYBP CCT3 CCT6A CCT7 CDCA7 CIBAR1 CNOT9 CPXM1 CTPS1 CYC1 CYP51A1 DARS1 DCAF13 DCT DDX21 EEF1A1 EEF1B2 EEF1D EEF1G EEF2 EIF2S3 EIF3E EIF3G EIF3H EIF3I EIF3K EIF3L EIF3M EIF4A1 ENO1 FBL FKBP4 GCSH GNL3 GPATCH4 GPI GPM6B HMGB1 HNRNPA1 HNRNPC HNRNPDL HNRNPH1 HNRNPM HSPD1 IDH2 ILF2 ILF3 IMPDH2 LDHB LIMD2 LSM7 LYPLA1 MAGEA4 MARCKS MARCKSL1 MDH2 MEST MID1 MPZL1 MRPL15 MRPL4 NACA NAP1L1 NHP2 NIFK NME2 NOLC1 NONO NOP58 NPM1 NREP NUCLEOLIN PABPC1 PAICS PFDN2 PFN1 PHB2 PLTP POLD2 POLR1D POLR2E PPIA PTMA PTP4A3 RACK1 RPL10 RPL10A RPL11 RPL12 RPL13 RPL13A RPL14 RPL15 RPL17 RPL18 RPL18A RPL19 RPL21 RPL22 RPL26 RPL27 RPL27A RPL28 RPL29 RPL3 RPL30 RPL31 RPL32 RPL35 RPL36 RPL36A RPL37 RPL37A RPL38 RPL39 RPL4 RPL41 RPL5 RPL6 RPL7 RPL7A RPL8 RPL9 RPLP0 RPLP1 RPLP2 RPS10 RPS11 RPS12 RPS13 RPS14 RPS15 RPS15A RPS16 RPS17 RPS18 RPS19 RPS2 RPS20 RPS21 RPS23 RPS24 RPS25 RPS27 RPS27A RPS28 RPS3 RPS3A RPS4X RPS5 RPS6 RPS7 RPS8 RPS9 RPSA RRP15 RRS1 RSL1D1 RUVBL2 SAE1 SERBP1 SERPINF1 SET SHMT2 SLC19A1 SLC25A13 SLC25A5 SLC25A6 SMARCA4 SMIM15 SNAI2 SNRPD1 SNRPD2 SNRPE SORD SOX4 SRM SSR2 STOML2 STRAP TIMM13 TIMM44 TIMM50 TOMM20 TOP1MT TP53 TRAP1 TUBB TUFM TYMS TYRP1 UBA52 UCK2 UQCRFS1 UQCRH USP22 YWHAE
Column: CAM4-15-e72318-s002.xlsx-Supplementary_Table_3-Unnamed_41

Genes (130): A2M AEBP1 AGA AHNAK ANXA1 APOC2 APOD APOE ARSA ATP1A1 ATP1B1 ATP6V0C B2M C4A CAPG CARD16 CASTOR1 CAV1 CAV2 CCND3 CD151 CD47 CD58 CD59 CD63 CDH19 CREB3L2 CSPG4 CST3 CTSA CTSB CTSD CTSL DAG1 DDR1 DUSP4 EEA1 EMP1 EVA1A EZR FBXO32 FGFR1 GAA GJB1 GPR155 GRN GSN HFE HLA-A HLA-B HLA-C HLA-E HLA-F HLA-G HSPA1A IFI27 IFI27L2 IFI35 IFI6 IGFBP7 IRF4 ITGA3 ITGA7 ITGB3 KCNN4 LAMP2 LGALS1 LGALS3 LRP10 LRPAP1 LY6E LYRM9 MATN2 MELTF MFGE8 MIA MMP14 MPZ MT2A MYO1D NFKBIA NPC1 NPC2 NSG1 PAGE5 PDE4DIP PERP PKM PROS1 PSAP RDH5 RTP4 S100A1 S100A13 S100A6 S100B SAT1 SCARB2 SCCPDH SDC3 SERINC1 SERPINA1 SERPINA3 SERPINE2 SGCE SGK1 SLC26A2 SLC5A3 SNX9 SPON2 SPP1 SQSTM1 STRIP2 SYNE2 THBD TIMP1 TIMP3 TM4SF1 TMBIM6 TMEM255A TNFRSF12A TNFSF4 TPP1 TRIML2 TSC22D3 TSPYL2 TXNIP UBC WBP2 ZBTB38
Column: CAM4-15-e72318-s002.xlsx-Supplementary_Table_3-Unnamed_42

Genes (168): ACP5 ACTG1 AK2 AP1S2 ASAH1 ASAP1 ATP5F1D BAIAP2 BCAN C11orf24 CA14 CCT3 CDC16 CDH3 CDK2 CEP170 CERS4 CHCHD6 CTSK DAP3 DCT DPP7 EDNRB EEF1D EEF2 EIF2S3 EIF3D EIF3I EIF3L EPS15 ESRP1 FAM167B FAM174B FAM178B FMN1 FTL FXYD5 GCNT2 GGA1 GMPR GPI GPM6B GPR143 GRSF1 GSTO1 GSTP1 HACL2 HAGHL HAS2 HMG20B HNRNPC HPS4 HSPA2 IFI16 IMPDH2 INPP4B ISOC2 ITPKB KCNAB2 KIT LMNA LTAP1 MARCKS MAZ MC1R MCC METTL9 MITF MLANA MLPH MRPL24 MRPL44 MXI1 MYC MYO10 MYO5A NAPRT NAXE NDUFS2 NUCLEOLIN OAT P2RX7 PABPC1 PAICS PAX3 PHACTR1 PI4KB PIR PLP1 PLTP PMEL POLD2 PSMB4 PTTG1IP PYCARD RAB32 RAB38 RACK1 RAP1GAP RAP2B RPL10 RPL10A RPL11 RPL12 RPL13 RPL13A RPL14 RPL17 RPL18 RPL18A RPL28 RPL29 RPL3 RPL35 RPL5 RPL7A RPL8 RPLP0 RPS10 RPS11 RPS16 RPS18 RPS19 RPS24 RPS3 RPS3A RPS5 RPS7 RPS8 RPS9 RPSA RUVBL2 SAMM50 SCARB1 SCD SCIN SDCBP SEMA6A SLC19A1 SLC25A5 SLC25A6 SLC45A2 SNAI2 SOAT1 ST3GAL4 STXBP1 TBC1D16 TDRD3 TFAP2A TIMM50 TNFRSF14 TPCN2 TRAK2 TRIB2 TRIM63 TRPM1 TTC39A TTYH2 TTYH3 TUBB4A TXLNA TYRP1 UBL3 UGCG UQCRFS1 VAT1 VIM WDFY1
Column: CAM4-15-e72318-s002.xlsx-Supplementary_Table_3-Unnamed_43

Genes (130): A2M AKAP12 ANGPTL4 ANXA1 APLP2 APOC2 APOD ATP1B1 ATP6V0E2 ATRAID BMERB1 C4A CALM2 CASTOR1 CBLB CCND3 CD151 CD47 CD58 CD59 CDH19 CFI CHI3L1 CHN1 CHRM3 CLU CPVL CRELD1 CRYAB CSPG4 CST3 CTSB DDR1 DPYSL2 DUSP6 DYNLRB1 EFNA5 EGR1 ERRFI1 FAM3C FCGR2A FGFR1 GAA GAGE12G GAGE4 GAGE6 GBP2 H3-3B HSPA1A HSPA1B IER3 IGF1R ISCU ITGA10 ITGA3 ITGA7 ITGB3 KCNN4 KRT18 LIF LOXL3 LOXL4 LRPAP1 LTBP3 LYRM9 MAEL MAGEA10 MAGEA3 MAGEA4 MAP1B MATN2 MDK MELTF MFGE8 MIA MPZ MRPS6 MT2A NDRG1 NNMT OCIAD2 PAGE2 PAGE2B PAGE5 PDK4 PERP PLEKHB1 PRR4 PSMB1 RAB34 RDH5 S100A16 S100A6 SAA1 SELENOP SEMA3B SERPINA1 SERPINA3 SERPINE2 SERPINI1 SFRP1 SGCE SLC26A2 SLC39A14 SLC5A3 SNX9 SPON2 SPP1 SSBP1 SSBP2 TCN1 TENT5A THBD TIMP1 TJP1 TM4SF1 TMBIM4 TMT1B TMX4 TNFSF4 TRIML2 TSC22D3 TSPAN13 TXNIP UBC WSB1 XAGE1A XAGE1B ZBTB20 ZMYND8
Column: CAM4-15-e72318-s002.xlsx-Supplementary_Table_3-Unnamed_44

Genes (179): ABR ACP5 ACTG1 AHCY ANKRD10 APP ASAP1 ATP5F1D BCAN BZW2 CA14 CCNG1 CCT3 CDH3 CEP170 CHP1 CIBAR1 CPXM1 CRISPLD1 CYP51A1 DAP3 DCT EDNRB EEF1A1 EEF1B2 EEF1D EEF1G EEF2 EIF2S3 EIF3E EIF3H EIF3K EIF3L EIF4A1 ESRP1 FAM174B FAM178B FBL FKBP4 FOXRED2 FTL GNL3 GPATCH4 GPI GPM6B GPR143 HACL2 HAS2 HMCN1 HNRNPA1 HNRNPC IFI16 IGSF11 ILF2 IMPDH2 ISYNA1 ITM2C KCNJ13 LIMD2 LYPLA1 MARCKS MCC MEST MITF MPZL1 MYC MYO5A NAP1L1 NAPRT NID1 NOA1 NPIPB3 NPM1 NUCLEOLIN P2RX7 PABPC1 PAICS PAX3 PEX19 PI4KB PIR PLP1 PLTP POLR1D PRRC2C RAB38 RACK1 RAP1GAP RPL10 RPL10A RPL11 RPL12 RPL13 RPL13A RPL14 RPL15 RPL17 RPL18 RPL18A RPL21 RPL22 RPL26 RPL27A RPL28 RPL29 RPL3 RPL30 RPL31 RPL32 RPL35 RPL36 RPL36A RPL37 RPL37A RPL39 RPL4 RPL5 RPL6 RPL7 RPL7A RPL8 RPL9 RPLP0 RPLP1 RPLP2 RPS10 RPS11 RPS15 RPS15A RPS16 RPS17 RPS18 RPS19 RPS20 RPS23 RPS24 RPS25 RPS27 RPS27A RPS28 RPS3 RPS3A RPS4X RPS5 RPS6 RPS7 RPS8 RPS9 RPSA RSL1D1 SAE1 SCD SDCBP SERBP1 SERPINF1 SET SLC19A1 SLC25A5 SLC25A6 SNAI2 SOX4 SSR2 TFAP2A TIMM13 TIMM50 TMEM204 TNFRSF14 TOMM20 TOP1MT TPCN2 TPT1 TRIB2 TRPM1 TUBB4A TYRP1 UBA52 UQCRFS1 WDFY1 ZEB2
Column: CAM4-15-e72318-s002.xlsx-Supplementary_Table_3-Unnamed_45

Genes (120): A2M AGA AHNAK ANXA1 APLP2 APOC2 APOD ATP1A1 ATP1B1 ATP6V0E2 ATRAID B2M C4A CASTOR1 CBLB CCND3 CD151 CD47 CD58 CD59 CD63 CDH19 CHI3L1 CHN1 CLU COX17 CPVL CREB3L2 CRELD1 CSPG4 CST3 CTHRC1 CTSB CTSD DAG1 DDR1 DPYSL2 DUSP6 DYNLRB1 EEA1 EMP1 ETV4 EVA1A EZR FAM3C FCGR2A FGFR1 GAA GJB1 GRN GSN H3-3B HLA-F HSPA1A IFI35 ISCU ITGA3 ITGA7 ITGB3 KCNN4 LGALS3 LIF LRPAP1 LTBP3 LYRM9 MAEL MAP1B MATN2 MELTF MFGE8 MIA MPZ MT2A MTLN NDRG1 NDUFB2 NNMT NPC1 NSG1 OCIAD2 PAGE5 PERP PKM PROS1 PRSS23 RDH5 S100A1 S100A13 S100A16 S100A6 SDC3 SEC11C SERPINA1 SERPINA3 SERPINE2 SGCE SLC26A2 SLC39A14 SLC5A3 SNX9 SPON2 SPP1 SVIP TAPBPL TCN1 THBD TIMP1 TJP1 TM4SF1 TMT1B TNFRSF12A TNFSF4 TPP1 TRIML2 TSC22D3 UBC WBP2 WEE1 XAGE1A XAGE1B
Column: CAM4-15-e72318-s002.xlsx-Supplementary_Table_3-Unnamed_46

Genes (208): ADSL AHCY APEX1 APP ATP5F1D ATP5MC2 BTF3 BZW2 C1QBP CACYBP CCNB1IP1 CCT2 CCT3 CCT4 CCT5 CCT6A CCT7 CDCA7 CNOT9 COQ8A CPXM1 CYC1 DARS1 DCAF13 DDX21 EEF1A1 EEF1B2 EEF1D EEF1G EEF2 EIF2S3 EIF3E EIF3F EIF3G EIF3H EIF3K EIF3L EIF3M EIF4A1 EIF4B ENO1 FARSA FBL FKBP4 GCSH GNL3 GPATCH4 GPI HMGB1 HNRNPA1 HNRNPC HNRNPDL HNRNPH1 HNRNPM HSP90AB1 HSPD1 ILF2 ILF3 IMPDH2 LDHB LIMD2 LSM7 LYPLA1 MAGEA4 MARCKS MARCKSL1 MDH2 MEST MPZL1 MRPL15 NACA NAP1L1 NFYA NHP2 NIFK NME1 NME2 NOLC1 NONO NPM1 NREP PABPC1 PAICS PAN3 PFN1 PHB2 PLEKHJ1 POLR1D POLR2E PPA1 PPIA PRMT1 PTMA PTP4A3 RACK1 RBMX RNF2 RPL10 RPL10A RPL11 RPL12 RPL13 RPL13A RPL14 RPL15 RPL17 RPL18 RPL18A RPL19 RPL21 RPL22 RPL23 RPL23A RPL26 RPL27 RPL27A RPL28 RPL29 RPL3 RPL30 RPL31 RPL32 RPL34 RPL35 RPL35A RPL36 RPL36A RPL37 RPL37A RPL38 RPL39 RPL4 RPL41 RPL5 RPL6 RPL7 RPL7A RPL8 RPL9 RPLP0 RPLP1 RPLP2 RPS10 RPS11 RPS12 RPS13 RPS14 RPS15 RPS15A RPS16 RPS17 RPS18 RPS19 RPS2 RPS20 RPS21 RPS23 RPS24 RPS25 RPS27 RPS27A RPS28 RPS3 RPS3A RPS4X RPS5 RPS6 RPS7 RPS8 RPS9 RPSA RRP15 RSL1D1 RUVBL2 SAE1 SERBP1 SERPINF1 SET SHMT2 SLC25A6 SMARCA4 SMIM15 SNAI2 SNRPD1 SNRPD2 SNRPE SOX4 SSB SSR2 STOML2 STRAP TIMM13 TIMM44 TOMM20 TOP1MT TP53 TRIM28 TUBB TUFM TYRP1 UBA2 UBA52 UCK2 UQCRH USP22 VDAC2 YWHAE ZNF146
Column: CAM4-15-e72318-s002.xlsx-Supplementary_Table_3-Unnamed_47

Genes (135): A2M ADGRG1 AEBP1 AGA AHNAK ANXA1 APOC2 APOD APOE ARSA ATP1A1 ATP6V0C ATP6V1E1 B2M C4A CALU CAPG CARD16 CASTOR1 CAV1 CAV2 CD151 CD47 CD58 CD59 CD63 CDH1 CDH19 CREB3L2 CSPG4 CST3 CTSA CTSB CTSD CYP27A1 CYSTM1 DAG1 DDR1 ECM1 EEA1 EMP1 ENDOD1 EVA1A FBXO32 FLNA GAA GJB1 GNPTG GPR155 GRN GSN HFE HLA-A HLA-B HLA-C HLA-F HLA-G IFI27 IFI27L2 IFI35 IFI6 IGFBP7 IGSF8 IRF4 ITGA3 ITGA7 ITGB3 LAMP2 LGALS1 LGALS3 LGALS3BP LRPAP1 LY6E LYRM9 MATN2 MFGE8 MIA MMP14 MPZ MT2A MYO1D NDUFAF3 NPC1 NPC2 NSG1 PAGE5 PDE4DIP PERP PKM PROS1 PRSS23 PSAP RDH5 ROPN1 S100A1 S100A13 S100A6 S100B SAT1 SCARB2 SCCPDH SDC3 SEC11C SEMA3B SERPINA1 SERPINA3 SERPINE2 SGK1 SHC4 SLC26A2 SLC5A3 SLC7A8 SNX9 SPON2 SPP1 SQSTM1 SYNE2 THBD TIMP1 TIMP2 TIMP3 TM4SF1 TMED10 TMEM255A TMEM59 TMX4 TNFSF4 TPP1 TRIML2 TSC22D3 TXNIP TYR UBC WBP2 ZBTB38
Column: CAM4-15-e72318-s002.xlsx-Supplementary_Table_3-Unnamed_48

Genes (198): ADSL AHCY APEX1 ATP5F1D BTF3 C1QBP CACYBP CCT2 CCT3 CCT4 CCT7 CDCA7 CDK4 CIBAR1 CPXM1 CYC1 DAP3 DDX21 EEF1A1 EEF1B2 EEF1D EEF1G EEF2 EIF2S3 EIF3E EIF3F EIF3G EIF3H EIF3I EIF3K EIF3L EIF3M EIF4A1 ENO1 ESRP1 EXOSC4 EXOSC5 FAM178B FARSA FBL FKBP4 FRZB GGH GNL3 GPI HMGA1 HMGB1 HNRNPA1 HNRNPC HNRNPH1 HNRNPM HSP90AB1 HSPD1 IDH2 ILF2 ILF3 IMPDH2 ISYNA1 LDHB LIMD2 LSM4 LSM7 LYPLA1 MAGEA4 MDH2 MEST MID1 MRPL15 MRPL37 MRPS12 NACA NDUFB9 NME1 NME2 NOLC1 NONO NPM1 NREP NUCLEOLIN PABPC1 PAICS PFN1 PHB2 POLD2 POLR1D POLR2E PPIA PTMA PTP4A3 PUF60 RACK1 RAN RPL10 RPL10A RPL11 RPL12 RPL13 RPL13A RPL14 RPL15 RPL17 RPL18 RPL18A RPL19 RPL21 RPL22 RPL26 RPL27 RPL27A RPL28 RPL29 RPL3 RPL30 RPL31 RPL32 RPL35 RPL36 RPL36A RPL37 RPL37A RPL39 RPL4 RPL41 RPL5 RPL6 RPL7 RPL7A RPL8 RPL9 RPLP0 RPLP1 RPLP2 RPS10 RPS11 RPS12 RPS13 RPS14 RPS15 RPS15A RPS16 RPS17 RPS18 RPS19 RPS2 RPS20 RPS21 RPS23 RPS24 RPS25 RPS27 RPS27A RPS28 RPS3 RPS3A RPS4X RPS5 RPS6 RPS7 RPS8 RPS9 RPSA RRS1 RSL1D1 RUVBL2 SAE1 SERBP1 SERPINF1 SET SHMT2 SLC19A1 SLC25A6 SMARCA4 SMIM15 SNAI2 SNRPB SNRPD1 SNRPD2 SNRPE SOX4 SSR2 STOML2 STRAP TIMM13 TIMM44 TIMM50 TOMM22 TOP1MT TP53 TPI1 TPM2 TRIM28 TUBB TYRP1 UBA52 UHRF1 UQCRFS1 UQCRH ZNF146
Column: CAM4-15-e72318-s002.xlsx-Supplementary_Table_3-Unnamed_49

Genes (128): A2M ACSL3 ADGRG1 AEBP1 AGA AHNAK ANXA1 APOC2 APOD APOE ATP1A1 ATP1B1 B2M C4A CALU CARD16 CASTOR1 CAV1 CAV2 CCPG1 CD151 CD47 CD58 CD59 CD63 CDH1 CDH19 CLU CREB3L2 CSPG4 CST3 CTSA CTSB CTSD DAG1 DDR1 DUSP4 DUSP6 ECM1 EEA1 EGR1 ERBB3 EVA1A FAM3C FBXO32 FGFR1 FLNA FXYD3 GAA GJB1 GNPTG GPR155 GRN GSN HFE HLA-B HLA-C HLA-F HSPA1A IFI27 IFI35 IFI6 IGFBP7 IGSF8 ITGA3 ITGA7 ITGB3 KCNN4 LAMP2 LGALS3 LGALS3BP LOXL4 LRPAP1 LY6E LYRM9 MATN2 MCAM MFGE8 MIA MMP14 MPZ MT2A MYO1D NPC1 NPC2 NSG1 PERP PROS1 PRSS23 PSAP QPCT RDH5 S100A1 S100A13 S100A6 S100B SAT1 SCARB2 SCCPDH SDC3 SEMA3B SERPINA1 SERPINA3 SERPINE2 SGCE SGK1 SHC4 SLC26A2 SLC5A3 SNX9 SPON2 SPP1 THBD TIMP1 TIMP2 TIMP3 TM4SF1 TMEM255A TMX4 TNFSF4 TPP1 TRIML2 TSC22D3 TXNIP TYR UBC ZBTB20 ZBTB38
Column: CAM4-15-e72318-s002.xlsx-Supplementary_Table_3-Unnamed_50

Paper: PMC13620285 (part 2 of 2)
